Paper: PMC4333391 (part 1 of 4)
Source: Rummagene, which extracts columns of genes from supplementary tables. Genes are given as human symbols even where the study used another organism, and not in the table's order.

Column: supp_gku1340_nar-00947-x-2014-File009.xls-Step_1-SYMBOL
Caption: SUPPLEMENTARY DATA
Genes (509): AADAT ABHD10 ABR ACAN ACOT6 ACTN1 ACTN3 ADAM12 ADAMTS12 ADAMTSL2 ADARB2 ADGRA1 AFAP1 AGBL4 AHRR AHSP AIP AIRIM AKAP6 ALKBH3 ANAPC10 ANAPC2 ANKLE2 ANKRD33B ANKRD34B ANO10 APBA2 APC2 APOBEC3G ARHGEF10 ARHGEF12 ARID3A ARPP21 ASAP1 ASAP2 ASB1 ASCC1 ATCAY ATG101 ATP1A4 ATP5MC1 ATP8A2 ATXN1 AXDND1 BAALC BAG6 BAHCC1 BCL11A BCL11B BEND7 BHLHE22 BIRC2 BMAL2 BMP8B BOLL BPHL BRINP3 BSN C10orf71 C11orf21 C11orf58 C14orf132 C1S C3 C5orf34 CACNA1C CACNA2D4 CACNB4 CALCA CARD11 CARS1 CASZ1 CBFA2T3 CCDC148 CCDC154 CCDC3 CCDC7 CCDC83 CCHCR1 CCL4L2 CCND2 CD8B CDC25B CDK18 CDK2AP1 CEMIP CEP170B CEP72 CERS3 CFAP251 CFAP65 CHFR CHLSN CHMP4B CHRNA3 CHRNA6 CIMIP2C CKM CLEC16A CLEC4C CLMP CMSS1 COLEC11 COQ9 COX10 CPNE9 CR1 CR1L CRYBG3 CSGALNACT1 CTBS CTNNB1 CUL1 CUL3 CX3CR1 CXCL5 CYFIP1 CYFIP2 DAGLA DDR1 DENND2A DENND2D DHRS4L2 DIABLO DIPK1C DLL1 DMTF1 DNAH17 DNAH9 DNAJB6 DNAJC17 DPH3 DPH5 DPPA3 DPPA5 DTX1 DYNC1H1 DYRK4 EBF3 ECHDC3 EFNA5 EGLN2 EIPR1 ELN ELOF1 ENGASE EP400 EPN2 ETF1 ETFB EXOC2 FABP3 FAM120B FAM187B FAM193B FAM194C FAM8A1 FBLN7 FBXW2 FCGBP FCRLA FLYWCH2 FOSB FOXK1 FOXK2 FOXRED2 FRMD4A FRMD4B FSTL1 FZD1 GAB2 GABRB1 GADL1 GAL3ST3 GALNTL5 GLB1L GMCL2 GNAO1 GPC5 GPM6A GPR37 GPR63 GPRC5B GRIK2 GRIP2 GSAP GXYLT2 GZMK HCN2 HDAC4 HECW1 HFE HHIPL1 HIVEP3 HLA-DMA HLA-DPB1 HLA-DQA1 HLA-DQA2 HLA-DQB1 HLA-DRB1 HLA-DRB5 HOXA6 HOXA7 HPDL HSD17B12 HSDL1 HSPB7 HTR4 IGF1R IGSF22 IKZF5 IL17D INTS1 INTS9 IQCE IQCH IQGAP2 IRAK2 IRS1 ITGAE ITGAX ITGB2 ITK JPH3 KANK1 KBTBD11 KCNAB2 KCNIP1 KCNJ5 KCNQ2 KIAA0753 KIAA1614 KLF15 KRAS L3HYPDH LAX1 LCP1 LHFPL2 LHPP LHX6 LIME1 LMF1 LMTK1 LPCAT1 LRRC20 LSAMP LSG1 MACROD1 MAGI2 MALT1 MAML3 MATN1 MB21D2 MCF2L MEGF10 MGAT1 MGMT MICA MKLN1 MOB3A MORN1 MRPL1 MRPL41 MRPL58 MSI2 MSLN MTARC2 MUC21 MYLIP MYO1F MYOM2 NAPRT NARF NARS2 NCMAP NCOR2 NDUFS6 NFAM1 NFASC NFE2L1 NFKBIE NIPAL3 NKAIN1 NLRC5 NMNAT3 NOP53 NOTCH3 NPR1 NR0B2 NREP NSMCE4A NTM NUBP1 NUDT1 OPLAH OR10AG1 OR10T2 OR2V2 OR4D1 OR4N4 OR8A1 OSGIN1 OTOF OXCT1 OXER1 PACS2 PACSIN2 PANX2 PAPSS1 PARD3 PARD3B PCBD1 PCCA PDCD1 PDE7B PDE9A PDIA6 PDIK1L PFKL PFKP PGAP6 PHF21A PIGG PIK3CD PIK3R5 PITX2 PKP3 PLD1 PLEC PLEKHA2 PLPP3 PNLIPRP2 POLRMT POMC PON3 POTEH PPFIA1 PPFIA4 PPP2R2B PPP2R5C PRDM16 PRDM8 PRKCA PRKCZ PRKD3 PRM1 PSD4 PSMA7 PSMB8 PSMD13 PSORS1C1 PTCHD4 PTCRA PTPRG PTPRN2 PXDC1 QTGAL RAB1A RAD21L1 RANBP3L RASA3 RASGRF1 RB1 RBMS1 RBP3 RCN3 RDH10 RELN REV3L RFLNA RFLNB RHD RIC1 RIMBP2 RNASE13 RNF39 RPH3AL RPL13 RPL14 RPL26 RTN4IP1 RTP5 RUNX2 SAFB2 SAMD9 SCARA3 SCGB3A2 SCN1A SCN4B SCNN1A SCP2 SEC14L5 SEC23A SEL1L2 SELENOS SEMA4C SERPINA5 SERTAD3 SFSWAP SFTA2 SGCZ SH3RF1 SIGLEC1 SIM2 SIPA1L1 SLC1A2 SLC25A13 SLC25A25 SLC25A33 SLC25A42 SLC35E2B SLC39A14 SLC5A6 SLC6A18 SLC7A11 SLC7A5 SLC9A3 SLIT3 SMAD3 SMARCB1 SMIM43 SND1 SNED1 SNPH SNTG2 SNX29 SORCS2 SPATC1L SPIDR SPSB4 SSR1 STK32B SULF2 SYCE3 SYN3 SYNJ2 TACSTD2 TAS2R60 TBC1D16 TBX4 TBXT TCERG1L TCF7L1 TCF7L2 TEFM TEKT5 TESPA1 TEX14 TEX29 TFCP2 TGFBI TGM5 THBS2 THRB TIAM2 TLE5 TM9SF1 TMCO4 TMED6 TMEM151B TMEM198 TMEM91 TNFAIP8 TNNT1 TNS1 TNXB TP73 TPK1 TPO TRANK1 TRIM27 TRIM36 TRIM73 TRPS1 TSNARE1 TSPAN14 UBASH3A UBE2I UBR3 UMODL1 UNKL USP35 VAMP2 VARS2 VAV2 VKORC1L1 VPS54 VPS72 WBP11 WDR17 WDR18 WRAP73 WWTR1 YKT6 YPEL4 ZAN ZFAND2A ZFAT ZHX2 ZNF135 ZNF516 ZNF528 ZNF667 ZNF707 ZNF708 ZNF80 ZNF862 ZYX ZZEF1

Column: supp_gku1340_nar-00947-x-2014-File009.xls-Step_2-SYMBOL
Caption: SUPPLEMENTARY DATA
Genes (392): ABLIM1 ABR ACACA ACOT7 ACSF3 ACSM6 ACTN1 ACVR1 ADGRA2 ADK AEBP1 AEN AFF1 AFF3 AFG2A AGBL4 AHRR AK8 AKT3 ALDH5A1 AMZ1 ANAPC10 ANAPC16 ANKFY1 ANKH ANKRD11 ANO6 ANTKMT ANXA9 ARAP1 ARHGEF12 ARID3A ARRB1 ARSG ASAP1 ASAP2 ATG101 ATP2A3 ATXN1 ATXN1L ATXN7L1 AXIN2 BAG6 BCL11B BIRC2 BMPR1B BRINP3 C11orf58 C14orf93 C17orf75 C2CD5 CAB39 CAMK1D CARD11 CASZ1 CBFA2T2 CBFA2T3 CCDC88C CCNI2 CCR2 CD1A CD1B CD1C CD1E CD2 CD247 CD34 CD3D CD3E CD3G CD4 CD72 CD8A CD8B CDK17 CDK6 CEACAM21 CENPP CEP112 CERT1 CFAP65 CFAP92 CHCHD6 CHFR CHLSN CHMP4B CHRNA3 CHRNB4 CHST11 CIAPIN1 CIB2 CKM CLEC16A CMSS1 COL23A1 COL5A1 CPA5 CSGALNACT1 CTNNB1 CX3CL1 CX3CR1 CXCR4 CXCR6 CYB561 CYFIP1 DAB2IP DCLK3 DDIT4 DEGS1 DGKD DNAH10 DNASE1 DNTT DOCK9 DPH3 DPPA3 DRC7 DRC8 DST DTNBP1 E2F1 EDEM1 EEF1B2 EFNA5 ELFN1 ELOF1 ELP3 EP400 EPAS1 ERN1 ESCO2 EVA1A EVL EXOC4 EXOC6B FAM107A FAM53B FBLN7 FHIT FNIP2 FOXP1 FRMD4B FRMPD2 FSTL4 FYB1 GAL3ST4 GALNT2 GOLGA3 GPER1 GRB2 GRPEL2 GUK1 H2AZ2 HDAC4 HIVEP3 HMOX2 IFTAP IGF2R IGLL1 IKZF1 IKZF5 IL10RA IL19 IL36G IL7R INTS1 IRF1 IRF2BPL ITGAE ITGAX ITK JARID2 JMJD6 KCNJ1 KCNN3 KLF12 KLF7 LAIR1 LAT LCK LETM1 LHFPL2 LRP12 LRRC2 LRRC41 LRRC8D LRRFIP1 LSG1 LSS LUC7L2 MAD1L1 MAL MAML2 MAP2K5 MAP4K4 MAPK14 MAST4 MDM2 MED12L METAP1 MFHAS1 MGAT4A MGRN1 MICAL3 MMS19 MND1 MOSPD3 MPZL1 MRPL58 MSI2 MTA3 MYLK MYO1D MYOM2 NCBP2 NCOR2 NEDD9 NFATC1 NINJ2 NME7 NOL10 NOMO2 NREP NSF NSUN2 NUCLEOLIN OPLAH OR10T2 OR5AU1 OSBPL5 OXNAD1 PADI4 PANX2 PARD3 PCCA PCGF3 PCK1 PCNX2 PDCD1 PDE6H PIEZO1 PIK3CD PIK3R1 PITPNM2 PLCH2 PLEC PLEK PMF1 PNKD POMC PPM1H PPP2R5C PRKCZ PRR5L PRRC2B PSMG4 PTCRA PTDSS1 PTGDR2 PTGER4 PTK7 PTP4A2 PTPN22 PTPRA PTPRG PTPRN2 PXK PXYLP1 PYM1 R3HDM2 RAB11FIP5 RAG1 RASA3 RASSF3 RBCK1 RCOR3 RDH10 REC8 RELN RERE REST RETNLB REV3L RGL4 RGS10 RHBDD1 RHD RHOH RIN3 RLIG1 RNASEH2B RNF220 RNLS ROR1 RORA RORC RPA3 RPL13 RPTOR RREB1 RRM2 RTKN RTKN2 RTP5 SARDH SATB1 SCARF1 SCFD2 SCN4B SCNN1A SDCCAG8 SEH1L SEMA6A SLC12A7 SLC1A2 SLC25A33 SLF1 SMARCA4 SMARCB1 SMURF1 SNPH SNX11 SOCS7 SOX15 SOX5 SPHK1 SPI1 SPNS1 SPPL3 SPTBN1 SRPK2 ST3GAL2 STK24 STMN3 STX6 SUSD4 SYK SYNGAP1 SYT16 TBATA TBC1D10C TBL1XR1 TCF12 TCF7 TECPR1 TESC TESPA1 THEMIS THRB TMEM109 TMEM123 TMEM131L TMEM169 TMEM244 TMEM245 TMEM278 TMEM63A TNFRSF19 TNRC6B TRAF3IP2 TRERF1 TRIM36 TRIT1 TSHR TSPAN14 TTYH2 TULP4 UBASH3A UBE2H UBE2V1 UGT1A10 USP20 USP7 VAC14 VPREB1 WBP11 WBP1L WDFY4 WDR25 ZBTB16 ZBTB18 ZC3H3 ZCCHC14 ZFAND3 ZFPM2 ZFR ZNF496 ZNF592 ZNF664 ZNF707 ZNF783 ZP1

Column: supp_gku1340_nar-00947-x-2014-File009.xls-Step_3-SYMBOL; supp_gku1340_nar-00947-x-2014-File010.xls-Step_3-Gene
Caption: SUPPLEMENTARY DATA
Genes (42): ACSM6 ADGRA2 AFF3 ARGLU1 AVIL C14orf93 CD1C CDC73 CIB2 DYNC2I1 EIF3M FAM53B FSD1 HSPA1A LAIR1 MAEA MAST4 MGAT4A NTN1 PCK2 PLEC POLR1A PPP2R5C PTDSS1 RCOR3 RGS10 RIMS2 RPS13 SCD5 SCFD2 SERGEF SERPINB9 SESN1 SLF1 SNPH SOCS7 TRIM2 TRMT11 VAT1 VOPP1 ZNF691 ZNF707

Column: supp_gku1340_nar-00947-x-2014-File009.xls-Step_4a-SYMBOL
Caption: SUPPLEMENTARY DATA
Genes (870): AAK1 ABCC5 ABCG1 ABLIM1 ABR ABTB1 ACACA ACSF3 ACTB ACTN1 ACTR3 ADAM19 ADAM23 ADAR ADARB1 ADARB2 ADAT2 ADCY3 ADGRA2 ADGRD1 ADORA2A ADORA3 ADPGK AFF3 AGO2 AGPAT1 AHI1 AHRR AIRE AJAP1 AKAP13 AKAP5 AKNAD1 AKT3 ALDH5A1 AMPD2 AMPH AMZ1 ANK1 ANKFY1 ANKH ANKRD11 ANKRD26 ANKRD44 ANO6 AP3M2 APBA2 APBB1 APBB1IP APLP2 ARGLU1 ARHGAP30 ARHGAP31 ARHGAP32 ARHGAP45 ARHGAP9 ARHGDIB ARHGEF3 ARID1B ARID5A ARL5C ARMC9 ARMH1 ARPC4 ARPP21 ARSG ASAP1 ASCC1 ASF1A ASH1L ASPH ASXL1 ASXL2 ATF6B ATF7 ATF7IP ATG10 ATG101 ATN1 ATP11A ATP6V1C1 ATXN7L1 AVIL AXIN2 B4GALNT3 BACH2 BAHCC1 BANP BCAS3 BCAT1 BCL11B BCL2 BIK BRD9 BTBD7 BTLA BUB3 BZW2 C10orf105 C2CD2L CA5A CABCOCO1 CACNA2D4 CACUL1 CAMKK1 CAPZA2 CARMIL1 CBFA2T3 CBL CBX2 CCDC50 CCDC57 CCDC6 CCDC88B CCDC88C CCM2 CCNL1 CCR7 CCR9 CD101 CD1A CD1B CD1C CD2 CD200R1 CD226 CD247 CD27 CD28 CD300A CD44 CD72 CD79A CD82 CD8A CD96 CDC14A CDC42EP3 CDC7 CDC73 CDK13 CDK2AP1 CDK6 CDR2 CDV3 CDYL CEBPE CELF1 CELF2 CEMIP2 CENPF CENPM CHD2 CHD3 CHD7 CHFR CHI3L2 CHIC2 CHLSN CHMP7 CHRNA3 CHRNA6 CHRNB4 CHST11 CHSY1 CLDN1 CLEC2D CLNK CLPTM1L CLSTN1 CLTC CMIP CMSS1 CNIH4 CNTF COA1 COL18A1 CORO1A CORO1B CPNE1 CREM CRTAM CRTC3 CSGALNACT1 CSK CSNK1A1 CSNK1E CTLA4 CTNND1 CUTA CXCL3 CXCR5 CXCR6 CYFIP2 CYRIA CYRIB DAPP1 DBNDD2 DCAKD DCP2 DCST2 DDOST DDR1 DDX10 DDX6 DECR1 DEFB129 DENND2D DENND3 DGKA DGKG DHRS3 DICER1 DIP2C DLGAP4 DLL4 DNMT3A DNMT3B DOCK10 DOK2 DOT1L DPAGT1 DPEP2 DPF2 DTL DTNA DTNB DTNBP1 DUSP16 DUSP7 DZIP3 E2F1 ECE1 ECHDC1 EEIG1 EEIG2 EFNA5 EGR1 EGR3 EHD1 ELOVL6 EPC1 EPGN EPHB6 EPSTI1 ERBIN ERCC4 ERICH6 ETS1 ETV6 EVI2A EVL EXOC1 EXOC2 EXOC3 EXOC4 FAM107B FAM117A FAM124B FAM167A FAM178B FAM20B FAM91A1 FASLG FASTKD4 FBXL14 FBXL17 FCMR FGR FHIT FITM1 FKBP5 FLNB FLOT1 FLT3LG FMNL3 FOXK1 FOXN2 FOXP1 FRMD4A FURIN FUS FXYD2 FYB1 FYN GAK GALNT10 GALNT2 GALNT7 GARIN3 GAS7 GATA3 GATAD2B GIGYF1 GIMAP8 GLCCI1 GNA12 GNA13 GNAI1 GNAQ GNG7 GPD2 GPR15LG GPR183 GPR65 GPRIN3 GRAMD2B GRB10 GRB7 GRK6 GSE1 GSTO1 GTF2B GTF3C5 GXYLT2 GYPC GZMM HACE1 HAVCR2 HCAR1 HDAC1 HDAC4 HDAC5 HDAC7 HEATR4 HECA HELB HERC1 HERPUD2 HHIPL1 HHLA2 HIPK2 HIVEP2 HIVEP3 HLA-A HLA-DMA HLA-E HMGA2 HMGXB4 HMOX2 HNRNPF HNRNPL HPS6 HTT IDH2 IFFO1 IFTAP IKZF1 IKZF3 IL12RB2 IL16 IL17RA IL1RN IL21R IL24 IL2RB IL32 IL36G IL6R IMMT INPP4A INPP5A INPP5B IPCEF1 IQCN IQSEC1 IRAG2 IRF7 IRS1 ISG20 ISM1 ITGAL ITGB2 ITM2C ITPK1 ITPKB ITPKC ITPR2 ITPR3 JAK1 JARID2 JMJD1C KANSL3 KAT6A KAT6B KCNN3 KCNQ1 KCTD10 KIAA0319L KIAA0513 KIAA1191 KIAA1614 KIF21B KIF26B KIRREL1 KLF12 KLF7 KLHL21 KLHL29 KMT5B KRT1 KRTAP12-3 LAMA2 LAMA3 LAMP3 LAPTM5 LARS2 LASP1 LBH LCK LCLAT1 LCP2 LDLRAD4 LEF1 LIMD2 LIMK2 LINS1 LMF1 LMO2 LMO7 LPP LRFN3 LRP5 LRP8 LTA LTB LUZP1 LY9 LYRM9 MACF1 MACROD1 MAD1L1 MAEA MAFG MAML2 MAML3 MAN1C1 MAP3K1 MAP3K5 MAP4K4 MAPKAPK2 MARK3 MAST2 MAZ MBNL1 MCM7 MEMO1 METTL16 METTL9 MFAP4 MFHAS1 MGA MGAT5 MGLL MGME1 MGMT MGRN1 MICOS10 MIDEAS MLKL MLLT1 MLLT10 MLLT6 MMADHC MMP9 MND1 MOB3A MOB3C MPG MPRIP MRPL1 MSRB2 MTA3 MTMR10 MTSS1 MTUS1 MX1 MYADM MYH10 MYL6 MYO15B MYOM2 N4BP2 NAB2 NAP1L4 NAPA NCOR2 NDFIP1 NDFIP2 NDRG1 NEDD1 NEDD9 NFATC1 NFKBIA NFKBIE NIBAN1 NIN NKD1 NMRAL1 NOTCH1 NR3C1 NRDC NRROS NSL1 NSMCE3 NUP50 OR10T2 OSBPL5 OXLD1 OXNAD1 OXR1 P2RX1 PACS1 PAK2 PANK2 PANK4 PARD3B PARP12 PASK PBX2 PBX4 PCID2 PCNX1 PCNX3 PDCD1 PDE4D PDE7B PDE9A PDLIM5 PELI1 PEX14 PEX6 PFKFB3 PGAP1 PGGHG PHRF1 PIGL PIK3CD PIK3IP1 PIP4K2A PITPNM2 PKM PLAAT5 PLCB2 PLCG2 PLCL2 PLEC PLEKHF1 PLEKHG7 PLPP3 PNP PNRC1 POLR3GL PPHLN1 PPP1R18 PPP1R3E PPP2R5A PPP3CC PPP5C PPP6C PRAG1 PRDM1 PRDM11 PRF1 PRKAR1A PRKCA PRKCB PRKCE PRKCH PRMT2 PRPF38B PRR7 PRRC2A PSMD1 PSMD13 PTCRA PTGDR2 PTK2B PTP4A1 PTP4A2 PTPN22 PTPRA PTPRC PTPRK PUM1 PYGB PYM1 QTMAN R3HCC1L RAB19 RAB32 RAB43 RAB7A RAB8B RAD51B RAG1 RAPGEF1 RAPH1 RARG RASA3 RASSF4 RASSF5 RB1CC1 RBFOX3 RBM12B RBM23 RBMS1 RCAN3 RCBTB2 RERE RETREG1 RFTN1 RGCC RGS10 RGS12 RHBDF2 RHNO1 RHOBTB1 RIN3 RMDN2 RNASE1 RNASEH2B RNASET2 RNF166 RNMT RORA RORC RPH3AL RPS3A RPS6KA2 RPTOR RRM2 RSPH14 RTKN RUNX3 SAMD10 SAMD3 SARAF SARDH SATB1 SCAF8 SCP2 SCRN1 SDF4 SEC14L1 SECTM1 SEMA4B SEPSECS SERPINB9 SERPINE2 SET SETMAR SF3B3 SFMBT2 SGIP1 SHBG SHQ1 SIPA1L1 SKAP1 SKI SLAIN2 SLAMF1 SLAMF6 SLC12A7 SLC12A8 SLC25A13 SLC25A17 SLC25A3 SLC38A2 SLC39A11 SLC41A1 SLC44A2 SLC6A20 SLC7A6 SLC9A1 SLCO3A1 SLFN13 SLFN5 SLIT3 SMAD3 SMCO4 SMG6 SMURF1 SMYD1 SND1 SNX29 SP3 SP4 SPATS2L SPI1 SPTBN1 SRSF3 SSBP2 SSBP3 SSH1 SSH2 ST3GAL3 ST6GAL1 ST6GALNAC1 STARD3NL STAT1 STAT5A STIM2 STK10 STK16 STK17A STK24 STK39 STOML1 STOX2 STRADA SULT1B1 SUN1 SVOPL SWT1 SYNGAP1 SYNJ2 SYTL2 TAB1 TAB2 TAF4 TAGLN3 TBC1D2B TBC1D4 TBCD TBCK TBL1XR1 TC2N TCF12 TCF7L2 TES TESPA1 TET2 TG TGFB1 TGFBR2 TGOLN2 THAP4 TIAM1 TIMELESS TLK1 TLL2 TMC6 TMEM109 TMEM17 TMEM177 TMEM41B TMEM63A TMX1 TNFAIP3 TNFAIP8 TNFRSF1A TNFRSF1B TNFRSF25 TNFRSF8 TNFSF10 TNFSF11 TNFSF12 TNFSF14 TNKS TNNI1 TNRC6B TOM1L2 TOX TOX2 TP53BP2 TPM3 TPRG1 TPT1 TRERF1 TRIB2 TRIM2 TRIM41 TRIM71 TRIO TRIP4 TRMO TRPS1 TSHR TSPAN14 TSPAN5 TTC13 TTC39C TTC9 TTF2 TUT4 TWF2 TYROBP UBA3 UBAC2 UBE2C UBE2D3 UBE2H UBE4A UBXN11 UCP3 ULK1 ULK2 USP18 USP22 USP24 USP36 USP44 USP7 UTP4 UVRAG VAC14 VAMP1 VAT1 VGLL4 VHL VOPP1 VPREB1 VPS13D VPS37B WBP1L WDR1 WDR27 WDR37 WDR7 WDR81 WDR82 WNK1 XPA XPO6 XYLT1 YAF2 YPEL2 YWHAZ ZBTB14 ZBTB17 ZBTB18 ZBTB2 ZBTB22 ZBTB7B ZC3H12A ZC3H12D ZC3H3 ZC3H8 ZC3HAV1L ZDHHC17 ZDHHC7 ZFAT ZFP36 ZFP36L1 ZFP91 ZFPM1 ZFPM2 ZFYVE28 ZHX2 ZMAT3 ZMIZ1 ZNF19 ZNF217 ZNF367 ZNF410 ZNF414 ZNF496 ZNF589 ZNF608 ZNF609 ZNF668 ZNF707 ZNF783 ZNF784 ZNF786 ZNF827 ZNF862 ZP1 ZSCAN16

Column: supp_gku1340_nar-00947-x-2014-File009.xls-Step_4b-SYMBOL
Caption: SUPPLEMENTARY DATA
Genes (713): AAK1 ABI3 ABLIM1 ABTB1 ACSF3 ACTB ACTN1 ACTR3 ADAR ADCY3 ADGRD1 ADORA2A ADPGK ADSL AEN AFF3 AGO2 AHDC1 AHRR AIRE AKAP5 AKAP6 AKNA AKNAD1 AKT1 AKT3 ALDH5A1 AMPD3 ANKRD11 ANKRD44 AOAH AP3M2 APBB1 APBB1IP APOBR APOL3 ARGLU1 ARHGAP26 ARHGAP30 ARHGAP31 ARHGAP32 ARHGAP45 ARHGEF1 ARHGEF7 ARID3A ARID5A ARL17A ARL5C ARPP21 ARSG ASCC1 ASF1A ASH1L ASXL1 ASXL2 ATF7IP ATG10 ATXN7L1 AVIL AXIN2 B2M B4GALNT3 BACH2 BAHCC1 BCL11B BCL2 BCL6 BCL9L BCLAF1 BICDL1 BRD9 BST2 BTBD18 BTLA BZW2 C2CD2L CACNA2D4 CACUL1 CAMK1D CAMKK1 CARMIL1 CASS4 CATSPERB CBFA2T3 CBL CBX2 CCDC57 CCDC88C CCNY CCR7 CCR9 CCRL2 CD101 CD1A CD2 CD200R1 CD247 CD248 CD27 CD3D CD44 CD72 CD79A CD82 CD8A CD8B CD96 CDC14A CDC7 CDC73 CDK5 CDR2 CDV3 CDYL CEBPE CELF2 CENPF CENPM CHD2 CHD3 CHFR CHI3L2 CHIC2 CHLSN CHMP7 CHRNA3 CHRNB4 CHST11 CHST2 CHSY1 CLEC2D CLPTM1L CLSTN1 CMIP CMSS1 CMTM7 CNTF COA1 COL18A1 COL28A1 CORO1A CORO1B COTL1 COX4I2 CPA2 CPNE1 CRTAM CRTC3 CSK CSNK1A1 CTLA4 CTNNB1 CTSZ CUTA CUX2 CXCR5 CXCR6 CYB561D1 CYFIP2 CYRIB DAPK2 DBNDD2 DCAKD DCP2 DDOST DDR1 DDX10 DDX6 DEFB129 DENND1B DENND2D DGKA DGKG DICER1 DIP2C DLGAP4 DNAJB13 DNMT3A DNTT DOCK10 DPEP2 DPF2 DTNA DTNB DUS2 DYRK1A DZIP3 E2F1 ECE1 EEIG1 EEIG2 EHBP1L1 EHD1 ELMO1 ELOVL6 EPC1 EPC2 EPSTI1 ERBIN ERICH6 ETS1 ETV6 EVI2A EVL EXOC1 EXOC4 FAM107B FAM117A FAM178B FAM20A FAM53B FARP1 FASLG FASTKD4 FBLN7 FBXL14 FCGBP FCMR FGR FHIT FLNB FLT3LG FNBP1 FNDC11 FOXK1 FOXN3 FOXP1 FRMD4A FSD1 FUS FXYD2 FYB1 FYN GALNT2 GALNT6 GALNT7 GATAD2B GIGYF1 GIMAP8 GLCCI1 GNA13 GNG7 GPD2 GPRIN1 GPRIN3 GRAMD2B GRB7 GRK2 GRK6 GSE1 GSTO1 GTF3C5 GXYLT2 GYPC GZMM HACE1 HAPSTR1 HAVCR2 HBP1 HDAC1 HDAC4 HDAC5 HDAC7 HECA HELB HERC1 HERPUD2 HHLA2 HIPK1 HIPK2 HIVEP2 HLA-A HLA-DMA HLA-E HM13 HMGXB4 HMOX2 HNRNPF HNRNPL HOATZ HTT IDH2 IFITM1 IFTAP IKZF3 IL12RB2 IL17RA IL1RN IL21R IL23A IL2RB IL32 IL36G IMMP2L INPP4A INPP5A IQCN IQSEC1 IRAG2 IRF7 IRS1 ISG20 ITGAE ITGB2 ITPK1 ITPKB IVNS1ABP JAK1 KANSL3 KAT6B KCNMA1 KCNN3 KCNQ1 KCTD10 KDM2B KIAA0319L KIAA0513 KIAA1191 KIAA1614 KIF26B KIRREL1 KLF12 KLF13 KLF3 KLF7 KLHL21 KLHL29 KRT1 KRTAP12-3 LAMA3 LAMP3 LAPTM5 LARS2 LASP1 LAX1 LAYN LBH LCK LCP2 LDLRAD4 LEF1 LFNG LIMD2 LIMK2 LPP LRFN3 LRRC8D LRRN3 LSP1 LTA LUZP1 LY9 LYRM9 MACF1 MAD1L1 MAEA MAFG MAML2 MAN1C1 MAP2K5 MAPKAPK2 MARCHF4 MARK2 MARK3 MAST2 MAZ MBNL1 MCCC2 MCL1 MCM6 MCM7 METTL16 METTL9 MFHAS1 MFSD6 MGAT5 MGLL MGME1 MGRN1 MIDEAS MKNK2 MLLT10 MMADHC MND1 MOB3A MOB3C MORC2 MPRIP MRPL1 MTMR10 MUSTN1 MYOM2 N4BP2 N4BP3 NAB2 NAGPA NAP1L4 NAPA NCALD NDFIP1 NDRG1 NECTIN4 NEDD1 NEDD9 NFATC1 NFKBIA NIN NIPA1 NLRP6 NMRAL1 NOTCH1 NR3C1 NRDC NRROS NSL1 NUP50 OGA ORMDL3 OSBPL5 P2RX1 PAG1 PAK2 PANK2 PANK4 PASK PBX2 PCBP3 PCCA PCID2 PCK2 PCNT PCNX1 PDCD1 PDE4D PELI1 PEX6 PGGHG PHLDA3 PHRF1 PIEZO1 PIK3CD PITPNC1 PITPNM1 PKM PLCB2 PLCG1 PLCL2 PLEC PLEKHA5 PLEKHF1 PLEKHG5 PLPP3 PNP PNRC1 POLR2E POLR3GL POP4 POU2AF1 PPP1R18 PPP1R3E PPP2R5A PPP3CC PPP5C PPP6C PRAG1 PRF1 PRKCA PRKCB PRKCE PRKCH PRMT2 PRR7 PSMD1 PSMD13 PSTPIP1 PTCRA PTGDR2 PTK2B PTP4A1 PTPRA PTPRC PTPRCAP PTPRK PYGB PYM1 QTMAN RAB30 RAB40C RAB43 RAB7A RAB8B RAD51B RAG1 RAI1 RAPGEF1 RAPH1 RARG RASA3 RASSF4 RASSF5 RB1CC1 RBFOX3 RBM20 RBMS1 RCAN3 RERE RETREG1 RGCC RGS10 RGS12 RHOH RIN3 RMDN2 RNASEH2B RNASET2 RNF166 RNF44 RNMT RORA RORC RPH3AL RPS3A RPS6KA2 RPS6KB2 RPSA RPTOR RUNX3 SAMD10 SARAF SARDH SATB1 SBK1 SCAF8 SCD5 SCP2 SCRN1 SEC14L1 SEC24A SECTM1 SEMA4B SERPINE2 SET SETMAR SF3B3 SFMBT2 SGIP1 SHBG SHQ1 SIL1 SIPA1L1 SIRPG SKAP1 SKI SLA2 SLAIN2 SLC12A7 SLC38A2 SLC39A11 SLC44A2 SLC7A6 SLC9A1 SLC9D1 SLCO3A1 SLFN13 SLFN5 SLIT3 SMAD3 SMG6 SMURF1 SMYD1 SND1 SNX11 SNX29 SP4 SPOCK2 SREK1 SRF SRFBP1 SRSF3 SSBP2 SSBP3 SSH1 SSH2 SSTR3 ST3GAL3 ST6GAL1 STARD3NL STAT1 STIM2 STK10 STK16 STK17A STK38L STK39 STRADA SUN1 SYNGAP1 SYTL2 TAB1 TAF4 TAGLN3 TAP1 TBCD TBL1XR1 TC2N TCF12 TCF7 TESPA1 TET2 TG TGFB1 TGFBR2 TGOLN2 THAP4 TIAM1 TIMELESS TK2 TLK1 TMC6 TMEM109 TMEM177 TMEM41B TMX1 TNFAIP3 TNFAIP8 TNFRSF1A TNFRSF1B TNFRSF25 TNFSF10 TNFSF12 TNFSF14 TNIP3 TNRC6B TOM1L2 TOX TOX2 TP53BP2 TP53INP2 TPM3 TPRG1 TRAF1 TRERF1 TRIM2 TRIM71 TRIM8 TRMO TSPAN14 TSPAN5 TTC13 TTC24 TTC39C TTC9 TWF2 UBAC2 UBE2C UBE2D3 UBE2H UBTF UBXN11 UCP2 UCP3 UGCG ULK2 ULK4 USP22 USP44 USP6NL UTP4 UTRN UVRAG VAMP1 VAMP5 VPREB1 VPS13B VPS13D VPS37B WDFY1 WDFY4 WDR1 WDR27 WDR7 WNK1 XPO6 YAF2 YPEL2 YWHAZ ZAP70 ZBTB12 ZBTB17 ZBTB18 ZBTB2 ZBTB32 ZC3H12D ZC3H3 ZC3HAV1L ZDHHC17 ZFAT ZFP36 ZFP36L1 ZFP91 ZFPM1 ZFYVE28 ZHX2 ZMIZ1 ZNF217 ZNF367 ZNF410 ZNF589 ZNF740 ZNF783 ZNF862 ZP1 ZSCAN25

Column: supp_gku1340_nar-00947-x-2014-File010.xls-Step_1-Gene
Caption: SUPPLEMENTARY DATA
Genes (48): ABHD10 ACTN1 ACTN3 ALKBH3 ANAPC2 ARPP21 ATCAY BCL11B CCDC3 CCL4L2 CFAP251 CHLSN CHRNA3 CR1L CXCL5 DNAH9 ELN ETFB FOXK1 HFE HLA-DMA HLA-DQA2 HLA-DQB1 HLA-DRB1 HLA-DRB5 HOXA6 HPDL LAX1 LHX6 MRPL41 NAPRT OR10T2 OR4N4 PANX2 PGAP6 PLPP3 PRDM8 PTPRN2 RASA3 RHD RNF39 RTP5 SCN4B TACSTD2 TFCP2 TPK1 UBASH3A ZNF135

Column: supp_gku1340_nar-00947-x-2014-File010.xls-Step_2-Gene
Caption: SUPPLEMENTARY DATA
Genes (112): ACOT7 ACSF3 ACSM6 AHRR ANAPC10 ANAPC16 ANTKMT ANXA9 AXIN2 BCL11B CAMK1D CBFA2T3 CCR2 CD1A CD1B CD1C CD1E CD2 CD247 CD3D CD3E CD3G CD72 CD8A CD8B CEACAM21 CFAP92 CHFR CHMP4B CHRNB4 CHST11 CLEC16A CX3CR1 CXCR6 DAB2IP DCLK3 DGKD DNASE1 DNTT DPH3 EXOC4 FAM53B FYB1 GAL3ST4 GALNT2 HDAC4 IFTAP IGLL1 IKZF1 IL10RA IL36G IL7R ITGAE ITGAX ITK JMJD6 LETM1 LSS MAL MGAT4A MMS19 MSI2 NINJ2 NOMO2 NREP OR10T2 OR5AU1 OSBPL5 OXNAD1 PDCD1 PDE6H PIK3CD PITPNM2 PLEK PRKCZ PTCRA PTDSS1 PTK7 PTP4A2 PTPN22 PXYLP1 RAG1 RASA3 REC8 RETNLB RGL4 RGS10 RHD RHOH RIN3 RORC RPA3 SMARCA4 SMARCB1 SRPK2 STK24 TBATA TBL1XR1 TCF7 THEMIS TMEM131L TMEM278 TNRC6B TSHR TULP4 USP20 USP7 VPREB1 WBP1L WDFY4 ZC3H3 ZP1

Column: supp_gku1340_nar-00947-x-2014-File010.xls-Step_4a-Gene
Caption: SUPPLEMENTARY DATA
Genes (195): ACTB ADORA3 AGO2 AIRE AKNAD1 AMPD2 ANKH APBA2 APBB1 APLP2 ARPP21 ASCC1 ASH1L ASXL1 ATF7IP AXIN2 BACH2 BCAT1 BCL11B BTBD7 CACUL1 CAMKK1 CBFA2T3 CCR7 CCR9 CD1A CD2 CD226 CD247 CD28 CD44 CD82 CD8A CD96 CELF2 CHD3 CHI3L2 CHMP7 CHRNB4 CNTF COA1 COL18A1 CORO1A CORO1B CREM CTNND1 CXCR5 CXCR6 CYFIP2 DCP2 DCST2 DDR1 DEFB129 DENND2D DGKA DNMT3A DPEP2 DPF2 DTNB EHD1 EPGN ETS1 EVI2A EXOC1 FASLG FBXL14 FOXK1 GARIN3 GNA12 GPR15LG GRAMD2B GRB7 HCAR1 HECA HIPK2 HIVEP2 HLA-A HLA-E HMOX2 HTT IL12RB2 IL16 IL24 IL32 IL36G INPP4A IQCN ISG20 ITGB2 ITM2C ITPKB KAT6B KCTD10 KIAA0319L KIAA0513 KIRREL1 LAMA3 LAPTM5 LBH LEF1 LIMD2 LMO2 LPP LTA MAD1L1 MAEA MAFG MBNL1 MGAT5 MLLT6 MOB3A MPRIP N4BP2 NEDD1 NEDD9 OR10T2 OSBPL5 P2RX1 PASK PDCD1 PIK3CD PIK3IP1 PLEKHF1 POLR3GL PPP1R3E PRDM1 PRKCB PRKCH PTCRA PTK2B PTP4A1 PTPRA PTPRC RAB7A RAD51B RAG1 RASSF5 RB1CC1 RBMS1 RCAN3 RERE RETREG1 RHNO1 RIN3 RNASET2 RNF166 RORC RSPH14 SARDH SATB1 SECTM1 SEMA4B SERPINB9 SHBG SLC12A7 SLC41A1 SLC9A1 SLFN13 SLFN5 SMG6 SMURF1 SMYD1 SNX29 SP3 SP4 SSBP2 ST6GAL1 ST6GALNAC1 STAT1 STOX2 SULT1B1 SYTL2 TG TGFBR2 TNFAIP8 TNFRSF1B TNRC6B TOX TOX2 TTC39C TTC9 TUT4 UBAC2 UTP4 VPS13D VPS37B WDR1 WDR82 XPO6 ZBTB18 ZBTB7B ZFP36L1 ZNF217 ZNF589 ZP1

Column: supp_gku1340_nar-00947-x-2014-File010.xls-Step_4b-Gene
Caption: SUPPLEMENTARY DATA
Genes (177): ABI3 ACTB ACTN1 ADPGK AEN AGO2 AIRE AKT3 ANKRD11 AP3M2 APBB1 APOL3 ARGLU1 ARHGAP45 ARL5C BACH2 BCL11B BCL9L BTLA CACUL1 CAMKK1 CBL CCDC57 CCR7 CCR9 CD1A CD2 CD247 CD248 CD3D CD44 CD8A CD8B CDR2 CHD3 CHI3L2 CHMP7 CHRNB4 CLSTN1 COA1 COL18A1 CORO1A CORO1B CRTAM CXCR5 CXCR6 CYFIP2 DCP2 DDR1 DDX6 DEFB129 DENND2D DGKA DPEP2 DYRK1A EEIG1 EHD1 ETS1 EVI2A EXOC1 FASLG FBXL14 FGR FNDC11 FOXP1 GNG7 GRB7 HECA HIPK2 HIVEP2 HLA-A HLA-E HMOX2 HTT IL12RB2 IL21R IL32 INPP4A IQCN ISG20 ITGAE ITGB2 ITPKB KCTD10 KIAA0319L KIF26B KIRREL1 KLF13 KRTAP12-3 LAMA3 LAPTM5 LASP1 LBH LCK LCP2 LIMD2 LRRN3 LTA LY9 MAD1L1 MAEA MAFG MAN1C1 MGAT5 MIDEAS MOB3A NEDD9 NFATC1 OSBPL5 P2RX1 PASK PCBP3 PCNT PHRF1 PIK3CD PLEKHF1 PNRC1 POLR3GL PPP1R3E PRF1 PRKCH PTCRA PTK2B PTPRC RAG1 RASSF5 RCAN3 RGS10 RNF166 RORC RPS3A RPS6KA2 RPS6KB2 RUNX3 SATB1 SECTM1 SKAP1 SKI SLC12A7 SLC9A1 SLFN13 SMAD3 SMG6 SMURF1 SMYD1 SND1 SPOCK2 SRSF3 STAT1 SYTL2 TAP1 TBL1XR1 TG TGFBR2 TGOLN2 TMC6 TNFAIP8 TNFRSF1A TNFRSF1B TNRC6B TOX2 TRERF1 TRIM8 TSPAN14 TTC24 TTC39C TTC9 UCP3 UTP4 VPS13D WDR1 ZBTB18 ZC3H3 ZFP36L1 ZHX2 ZNF217 ZP1

Column: supp_gku1340_nar-00947-x-2014-File013.xls-Cluster_1-gene
Caption: SUPPLEMENTARY DATA
Genes (141): ACVR1B ADCY7 AKAP11 ALDOC ANKZF1 ARHGAP45 ATP8B2 BCAS4 BCL2 BIRC3 BTN3A1 C19orf12 CARD11 CBLB CD28 CD44 CD79B CFLAR CHCHD10 CLEC2B CLYBL CRELD1 CTSB CUL9 DDX60 EFNA1 EHBP1L1 EMP3 ERMP1 FAM117B FBXO46 FCGRT FLAD1 FYN GALNT11 GARRE1 GMIP GPD1L GPR183 HAVCR2 HERC6 HFE HIVEP1 ID2 IFI35 IFI6 IFIH1 IGFLR1 IKBKE IL27RA IRF7 ITGB7 JUNB KLHL22 KLHL36 KLHL6 LCP2 LINS1 LPIN2 LRSAM1 LTA LY96 MATK MBP MICAL1 MOB3A MTX3 MVP N4BP1 NAGPA NINJ2 NIPAL3 NME3 NPHP3 OAS3 PAQR8 PARP12 PARP3 PASK PDE9A PLCB2 PRAG1 PRMT2 PRRC2B PYGB RAB43 RANBP10 RARA RASGRP2 RASSF2 REEP5 RETREG1 RGL4 RHOC RNF213 RNF216 RPS6KA1 S100A4 S100A6 SAMD9L SAT2 SELENON SESN1 SH3BP1 SH3PXD2A SHFL SIGIRR SLC12A9 SLC18B1 SLC33A2 SNX14 SPON1 ST3GAL1 STAT3 STAT5B STAT6 SUOX SYS1 TECPR1 TMEM134 TMEM156 TMEM216 TNFRSF4 TPM2 TPST2 TRANK1 TRIB1 TRIM21 TRPV2 TSEN54 TSPAN17 TSPAN31 TSPAN32 TTC13 U2AF1L4 URGCP VAV3 ZBTB24 ZNF792 ZNF816 ZYX

Column: supp_gku1340_nar-00947-x-2014-File013.xls-Cluster_2-gene
Caption: SUPPLEMENTARY DATA
Genes (45): AKR1D1 B2M BTG1 CCND3 CD3D EEF2 EIF1 EVL FARSB GABPB2 GGA1 H2AZ1 H3-3A H4C3 HLA-A HMGN2 HNRNPD HSP90AA1 LCP1 LEF1 LILRB3 MAL MSH3 NOP53 ORC6 PCBP1 PDCD7 PPP2CA PSMA6 PSMD12 PTP4A2 RAC2 ROCK2 RPL9 RPS14 RPS5 RPS9 SARAF TCAF1 TMSB10 TRMT5 TUBA1A TUBA1B TUBA1C XPNPEP3

Column: supp_gku1340_nar-00947-x-2014-File013.xls-Cluster_3-gene
Caption: SUPPLEMENTARY DATA
Genes (152): ACOT7 ACTL6A AGBL5 ALDH7A1 ALYREF ARHGAP23 ASF1B ATP1B3 AURKA BARD1 BCCIP BIRC5 BLM BORA BRF2 C21orf58 CBX5 CCDC167 CCNE2 CCNF CCP110 CDC25A CDCA4 CDCA7L CDKN3 CENPE CENPK CENPM CENPU CEP152 CHCHD3 CHEK1 CIAO2A CKAP2 CKAP2L CTNNAL1 DONSON DSG2 DUSP5 DUT ENKD1 EXO1 EXOSC9 EZH2 FAM216A FEN1 FIGNL1 FIRRM FOXM1 GADD45A GCA GGH GINS3 H2AX HDGF HEBP2 HMGB1 HNRNPA3 HROB IFT122 IFT25 IMPA2 KIF11 KIF14 KIF20A KIF20B KIF23 LMNB1 LRR1 LRRC28 MAGOH MAP1A MAP3K20 MASTL MCM4 MED20 MELK MICB MME MND1 MNS1 MPC1 MPHOSPH9 MTHFD2 MXD1 MYH10 MZT1 NCAPD3 NCAPG2 NDUFA7 NDUFB6 NEIL3 NELFE NET1 NRAS NUP155 NUP54 PDS5B PDSS1 PKP4 POC1A POLE2 POLQ PRDX2 PRIM1 PRKDC RAB32 RACGAP1 RAD51C RAD54L RAN RB1 REC8 RMND5A RPL39L RRAGD RRM2 RTTN RUVBL2 SCRN1 SEH1L SGO2 SHMT1 SKA2 SKP2 SLC29A1 SLC35A3 SMC2 SPC24 SPDL1 SPRED2 STAU2 STIL SYK TBXAS1 THOP1 TK1 TMPO TOMM5 TRIP13 TROAP TTF1 TUBG1 TXNRD1 UBE2T UBR7 UQCC4 VRK1 WEE1 ZNF280D ZW10 ZWINT

Column: supp_gku1340_nar-00947-x-2014-File013.xls-Cluster_4-gene
Caption: SUPPLEMENTARY DATA
Genes (163): ABCB1 ABI3 ACVR1 ADAP1 ALDH3A2 AOAH ASAP1 ASIC1 ATF7IP2 BACH2 BNIP3 BTLA BTN3A3 CA2 CBX7 CCDC9B CD151 CD248 CELA1 CHD7 CLEC2D COTL1 CTNNA1 CTSH CTSL CYLD DACH1 DCHS1 DHRS3 DHX58 DIP2A DIPK1A DNAH1 DOK2 DPEP2 EGR2 EHD4 EPHA1 FAM171A1 FBLN7 FCGBP FCRL3 FCSK FGFBP2 FHIP2B FHIT FMNL3 GADD45G GALNT10 GBP1 GBP5 GDPD3 GIMAP5 GIMAP8 GNG8 GPR18 GRAMD2B GZMA GZMK GZMM HBB HLA-C HLA-DQA1 HOPX HPGD IFIT1 IL10RA IL21R IL32 IL4R IRAK2 KCNMB4 KIF21B KLF9 LAMP3 LAYN LDB2 LDLRAP1 LFNG LIMS2 LINS1 LIPT1 LRFN3 LRIG1 LRRN3 LTBP3 LY9 MAD1L1 MALT1 MAST3 MOB3C MYOM1 NABP1 NBPF3 NCALD NDFIP1 NDNF NELL2 NR4A2 NRBP2 OAS1 OAS2 OBSCN PARP10 PASK PCK2 PDE3B PDE7B PITPNC1 PLCH2 PRF1 PRKCZ PSTPIP1 RGL2 RGS12 RHOC RINL RNF145 SEC31B SELENON SEMA4D SGSH SIDT1 SIPA1 SIRPG SKAP1 SMAD3 SMPD1 SNX30 SP110 SPATS2L ST8SIA4 STARD3 STIM2 STK10 TBC1D4 TIAM1 TIGD7 TMEM154 TNIP3 TRAK2 TSPAN14 TTC39B TTC39C TUBA4A TXK UPP1 VNN2 VSIR WDR27 XAF1 YPEL2 ZCCHC14 ZFP36L1 ZHX2 ZNF25 ZNF274 ZNF415 ZNF467 ZNF524 ZNF589 ZNF683 ZNF821

Column: supp_gku1340_nar-00947-x-2014-File013.xls-Cluster_5-gene
Caption: SUPPLEMENTARY DATA
Genes (168): AAMDC ABHD17B ACBD7 ACYP1 ANAPC15 ANLN APIP ARHGAP10 ARK2C ATP1B3 ATPAF1 BCL7A BIVM BUB1 BYSL C4orf46 CASP7 CCDC138 CCDC18 CCDC34 CCNB1 CCT6A CDC25C CDC42EP4 CDCA2 CDCA3 CDK2 CENPA CENPE CENPM CENPW CEP152 CEP295 CEP70 CKAP5 CLCC1 CNN3 CNOT9 CORO1C CR2 CTCFL CTDSPL2 DAB2 DDIAS DDX11 DDX39A DEPDC1 DNA2 DSN1 DTL DUSP10 DYNC2I2 DYNLT2B E2F7 EAF2 ECT2 ERGIC1 ESPL1 EZH2 FAIM FANCI FANCL FIGNL1 FOXM1 GBE1 GMNN GON7 GPAM GPSM2 GTF2IRD2B GTSE1 H2BC14 H2BC9 H3C7 H3C8 H4C8 HAUS1 HAUS8 HELLS HHIP HLTF HMMR HPF1 HSPA6 IFT122 ITGB3BP KATNAL1 KBTBD8 KCTD3 KIF15 KIF18A KIF2C KPNA2 LANCL2 LETM1 LIN9 LRRC20 LRRCC1 LST1 MASTL MCM10 MIX23 MKI67 MND1 MXD3 NAA38 NDC1 NEDD1 NUDT15 OIP5 ORC1 OXCT1 PALLD PARPBP PBK PIMREG PKMYT1 PLK1 PMAIP1 POLD3 POLR3K PRDX2 PRKDC PSMA2 PSMA3 PSRC1 PTS PXMP2 RAB23 RAD51C RAPGEF5 RECQL4 RFC3 RMI1 RNASEH2B RPE RPL26L1 RUFY3 SACK1D SAP30 SAPCD2 SCD5 SFPQ SGO1 SGTA SKA1 SKA2 SKA3 SLC1A4 SLC1A5 SLC25A40 SLC30A1 SLC4A4 SLFN13 SNRPC SNX16 SOD2 SPA17 SPATA7 SPC25 ST3GAL6 STK3 TMEM14A TMEM38B TSHR UHRF1 YPEL1 ZWINT

Column: supp_gku1340_nar-00947-x-2014-File013.xls-Cluster_6-gene
Caption: SUPPLEMENTARY DATA
Genes (5): CD1A CD1B CD1E CD8A ELOVL4

Column: supp_gku1340_nar-00947-x-2014-File013.xls-Cluster_7-gene
Caption: SUPPLEMENTARY DATA
Genes (120): ADA2 ADAR AHR AIRE ARHGAP15 ARHGAP9 ARHGEF18 ARHGEF7 ARL16 ARL6IP5 ATP1A1 BANP BCL11B BEX4 BRPF1 BTBD2 BTG2 CALM1 CD44 CD52 CD69 CFAP418 CNDP2 CORO1A CSNK1G2 CSRNP1 CYB5R3 CYFIP2 CYTH1 DAD1 DAPP1 DENND11 DRAP1 ESYT2 FLOT2 FOSB FOXN3 FTL FXYD5 GOLGA8B GSTK1 HCLS1 HCST HFE HK1 HLA-A HLA-B HLA-E HPCAL1 HSPB1 ICAM3 IFI6 IL7R INIP IRF9 ISCU ITM2C LAMP1 LILRB1 LIME1 MAT2B MCM8 MCUB MYADM NAP1L4 NCOR2 OCIAD1 OCIAD2 OGA PABPC4 PARP1 PDCD4 PFDN5 POFUT1 POM121C PPIL3 PRDX5 PRKAR1A PRKCB PRXL2A PTGER4 PTTG1IP RASAL3 RASSF5 RGS1 RING1 RNASET2 RPS23 RTN4 SEMA4D SF3B1 SGSM2 SMC4 SNRK SNRNP70 SON SOX4 SRGN STAT1 STK17B STK4 TAP1 TDG TLE5 TMEM126B TMEM14C TNFRSF14 TNK2 TRABD TTC3 UBE2L6 UBXN4 UCP2 WDR6 XTBD1 YWHAB ZDHHC8 ZNF22 ZNF486 ZNF549

Column: supp_gku1340_nar-00947-x-2014-File013.xls-Cluster_8-gene
Caption: SUPPLEMENTARY DATA
Genes (199): AADAT ABHD12B ACY3 ADGRA3 ADGRG5 ADNP AHR AIF1L AKR1C2 ALCAM ALDH3B2 ANGPT1 ANPEP APOBEC3C ARRB1 ARRDC4 ASB7 ATL1 ATP8B4 BAALC BATF3 BSPRY C1QTNF1 C1QTNF4 C5 CAPG CCDC24 CCL3L3 CD244 CD33 CEBPA CEL CFH CHKA CHRNA5 CHST13 CLDN10 CLEC4A CMBL CMPK2 CMTM2 CNKSR3 CRIP2 CSPP1 CTNND1 CYB561 CYBRD1 CYGB CYP1B1 CYP2E1 CYTL1 CYYR1 DEPTOR DHX57 DPCD DPYSL3 DSTN DTX1 EMID1 EMP1 ENPP2 ETV2 EVPL EXT2 F2R F2RL1 FAM241A FBXO11 FCER1G FES FGD2 FLT3 FOXRED2 FXYD2 GALNT4 GAPT GNA12 GNG11 GPA33 GPR132 GPT2 GUCY1A1 GZMB HCAR1 HES1 HLX HOXA5 IGFBP6 IGLL1 INKA1 INPP1 IRAK3 ISYNA1 ITPKA KCTD12 KIT KLF10 LATS2 LCT LGALS9 LGMN LKAAEAR1 LMNA LMO2 LONRF1 LTBR LY6H MAP3K8 MAP7 MCOLN2 METRNL MGAT3 MGLL MPST MS4A6A MSRB3 MT1G MYADM MYCN MYO3B NBL1 NCF4 NDST3 NECTIN2 NEIL2 NEK6 NFIX NIBAN3 NLRP2 NLRP3 NOCT NRARP NRXN2 NUP43 NYNRIN OAF ORAI1 OSBPL1A P2RX1 PALM PARVB PCBD1 PFKM PHTF1 PLAU PLAUR PLXNB2 PNKD PRAM1 PROSER2 PRSS3 PRXL2C PTGS2 PTPRD PYGL RAB38 RARRES2 RELB RGPD2 RGPD5 RHBDF2 RHOBTB3 RNF135 RNF150 SCARB1 SCGB3A1 SCN3A SEMA4A SERPING1 SH3RF1 SLC17A9 SLC22A16 SLC25A29 SLC2A5 SLC35F2 SLC35F3 SLC43A2 SMAGP SMOX SORBS3 SPAG9 SPI1 SPTBN1 SVOPL TBC1D16 TBK1 TFPI TMEM51 TNFSF13B TNFSF4 TNS3 TRAF4 TYROBP USP6 UST VASH2 XYLT1 ZNF35 ZSCAN9

Column: supp_gku1340_nar-00947-x-2014-File013.xls-Cluster_9-gene
Caption: SUPPLEMENTARY DATA
Genes (222): ABCB1 ABLIM1 ADAM15 ADAM23 ADAM8 ADAMTSL2 ADARB1 ADGRE1 ADTRP AGTRAP AKTIP ALDH3A2 AMPH ANKRD55 BAG3 BATF BCL9L BIRC3 BTLA BTN3A2 C11orf21 CA2 CACHD1 CACNA1H CAMSAP2 CAPN5 CARNS1 CCL5 CCND1 CCR4 CD14 CD226 CD44 CD74 CD79A CD79B CDH1 CEACAM1 CHGB CHST15 CITED4 CPA5 CSF1R CST7 CTLA4 CTSB CXCR5 CYP2J2 CYTIP DBH DEF8 DHRS12 DIPK1C DLL1 DYSF EDAR EFNA4 ELAPOR1 EOMES EPAS1 EPB41L3 EPOP EVA1A EVA1C FAM174B FAM184A FBXO6 FCRL3 FGFRL1 FGL2 FHL3 FZD3 GIMAP1 GIMAP2 GJC2 GNG4 GPR137B GPR55 GPR68 GSTA4 HAPLN3 HBA2 HLA-DRB1 HLA-G HSPA1L ICA1 IGFBP5 IKZF4 IL16 IL18RAP IL2RA IRF4 KCTD21 KIAA0513 KIR2DL4 KLF11 KLRC3 KMT2E KRT72 KRT73 LAG3 LAIR2 LMTK3 LPAR5 LYPD3 MAF MBP MC1R MMP9 MMRN1 MPZL2 MT1F MVP MYO7A NAB2 NCR3 NFKB2 NKD1 NLRC5 NLRP1 NR4A2 NT5E NUAK2 NUDT14 OAS1 OAS2 OASL OXNAD1 P2RX7 PAOX PATJ PATL2 PCBP4 PCNX2 PDCD1 PGLYRP2 PHACTR2 PHLDA1 PIP4K2A PLEKHB1 PLEKHO2 PLLP PMEPA1 PPP1R13B PRICKLE1 PRKCA PRMT8 PRR5 PTGDR PTGFRN PYHIN1 QPCT RAB27A RAB29 RAB30 RBM20 RCAN3 RILPL1 RORA RPS6KA2 RSAD2 S100A8 S1PR1 SAMD3 SARDH SCML4 SEL1L3 SERPINB9 SH2D3A SH3RF3 SHISA2 SIRAL2 SLC16A5 SLC25A34 SLC27A1 SLC2A6 SLC41A1 SLCO4C1 SLITRK1 SMARCD3 SNTB1 SOX8 SP140 SPATA20 ST6GAL1 ST8SIA1 STAP1 SUOX SYNJ2 SYTL2 TBC1D10A TBC1D8 TC2N TCEA3 THEM4 TIGIT TLR5 TM2D2 TMEM140 TMEM204 TMEM50B TNFRSF9 TNFSF12 TNIK TPK1 TSKU TSPAN32 UAP1L1 USP18 UTP25 VCAM1 VIPR1 VPS9D1 XCL1 ZBP1 ZBTB7B ZC3H12C ZNF200 ZNF215 ZNF30 ZNF514 ZNF831
